Paper: PMC2797940
Source: Rummagene, which extracts columns of genes from supplementary tables. Genes are given as human symbols even where the study used another organism, and not in the table's order.

Column: zdb320.nxml--Gene
Caption: In the print version of the aforementioned article, **Table 2**  Genes regulated by high glucose or high glucose plus FOXO1 siRNA in RMECsMeanEndothelial cell inflammation/activationCCL2CCL5CXCL1ICAM1IL6IL7VCAM1ANXA5CCL20CPB2CSF2ICAM2INOSSEL-ESEL-LSEL-PTGFB1TGFB2VWFIL11IL15IL3Endothelial cell apoptosisBAXBCL2CASP3CASP6CASP8TNFRSF11BTNFRSF10BBCL2A1BIRC3BIRC4AngiogenesisITGB1ANGPT1FLT4VEGFAITGA5ITGB3KDRMMP2MMP9TEKCOL18A1PLG
Genes (40): TNFRSF10B TGFB1 ITGB1 CSF2 IL15 XIAP TEK VEGFA TGFB2 CCL20 COL18A1 FLT4 CCL2 KDR CCL5 ITGB3 IL7 ICAM2 CASP6 BAX ITGA5 BCL2A1 CPB2 CASP8 BIRC3 MMP9 TNFRSF11B CASP3 MMP2 IL11 VCAM1 ANXA5 CXCL1 PLG ICAM1 IL3 ANGPT1 VWF BCL2 IL6
